Paper: PMC10616100 (part 1 of 3)
Source: Rummagene, which extracts columns of genes from supplementary tables. Genes are given as human symbols even where the study used another organism, and not in the table's order.

Column: 41467_2023_42560_MOESM12_ESM.xlsx-iPSC-PPC_Gene-Isoform-Unnamed_4; 41467_2023_42560_MOESM12_ESM.xlsx-iPSC-PPC_Gene-Isoform-Unnamed_5
Caption: iPSC-PPC transcriptome, we examined the distributions of egQTLs and eiQTLs per gene. Of the 561**9**  Supplementary Data 9
Genes (341): GPR108 ZNF568 ZXDC BOC ZNF765 CYBC1 MEAK7 OGG1 ASB1 MGRN1 DRAM2 BRICD5 CCDC32 CNIH1 HADHB CCHCR1 HYOU1 PGGHG AGAP9 ZNF749 SH3YL1 YBEY FASTKD3 SIRAL2 SLC25A23 TM2D1 ZNF665 ILK SNRPB2 CDC50B MMP24OS SLC35F5 RPH3AL POMZP3 DNAJB4 FOXRED1 PSMG4 SNX19 NPRL3 LYRM4 GCAT DEMA1 CAST GSKIP MCM8 LPP ATL3 C11orf24 SRGAP3 ELP5 NPIPA1 SLC44A3 ITPRIPL1 MRPL11 MTNAP1 TMEM216 RPL13 GPR157 ZNF816 AP4M1 XRCC1 PHLDB3 GPX1 NUDT14 LSR WHRN HLA-DPB1 TAF1C EIF5 ZSWIM7 ZNF232 AP1M1 UROS MAN2B2 WASHC2A TMEM14B PYM1 SLC2A1 IFT122 ZNF85 NT5C3B IP6K2 VWA5A MARVELD2 ZFR2 AMACR ARHGEF7 HLA-DQB1 CCDC60 TOR1AIP1 DDX11 WDR86 MITD1 ALDH3A2 PCDHB16 HEATR6 ASAP1 SCRN3 CCDC74B PRKRIP1 SLC2A14 NUDT2 TBC1D23 LYPLAL1 RPS28 ELOB SELENOI DDX24 KCNJ16 CDC25C PDE4DIP PROCR KRI1 KIAA0513 SAT2 SENP7 SDR39U1 C1GALT1 MXRA7 RHOQ NDUFAF8 DKKL1 ORC4 PARP11 AP3D1 RMDN1 TAPBP UNC50 CENPN ZNF580 ZNG1A CCDC50 MAP1LC3A CIAO3 NDUFS5 IFT38 RIOK2 ERAP1 GSDMD GOSR2 ZNF544 MRPS18C C17orf75 CTSB C5 NHERF2 PPT1 GUF1 MAP3K10 NEK3 AP3S2 TEP1 ELMOD2 FAH MLH3 APIP PDCD6IP CCZ1B BKGD ZNF226 ZNF585A BAZ1A ZNF419 POLL RAB17 APTX NDUFS1 THNSL2 ARL17B WDSUB1 MOV10 AMN LENG8 ANAPC13 NTPCR TMEM50B TMEM18 TMEM128 SSR1 HLA-C HLA-A ZNF468 THEMIS2 ACTR8 VARS2 SCAMP3 ZNF83 ZNF738 LTA4H SMUG1 CPZ SETD4 DMAP1 D2HGDH PILRB PXDC1 TRAPPC2L LRATD1 MICA NEO1 ZNF286A PTER LSG1 CHRNB1 RPS27L PYROXD2 CENPU FUZ IFI27L1 POLR2D USP36 AS3MT SPIRE2 SLC35E2B CRYBG2 SNAPC5 TPGS2 ZNF880 KDELR3 MZT2A FBXW8 UPK3A NME6 NID1 VIL1 PCGF3 RTRAF TVP23C PRKD3 RPL9 NOMO3 KHNYN FIGNL1 PPFIA1 ATP6V0E2 ZNF718 ANTKMT SNRNP35 AP1M2 FDXR CRIPT CBY1 RGS14 SPATA20 NDRG4 BTN2A2 EMC9 METTL2B NOD1 MON1B UPF3A HDDC2 DTYMK SMIM19 CBX7 ZNF429 IGF2R CD151 KLHL18 DDR1 TSPAN31 RETREG2 UVSSA SIRPB1 SCGN XPNPEP3 GAA ZNF417 KCTD15 POLR1D SYNRG MRPL42 ERVK3-1 ZNF567 ADAM15 CPS1 NAA38 ACP6 CPSF1 XRRA1 DECR2 FLYWCH1 GSTO2 NSUN4 SARM1 INPP5F IRF6 LTAP1 ZNF600 ZSCAN21 ERP27 HLA-B NSUN2 ZNF737 TAMM41 PATJ SPMIP5 MRPL18 AGAP4 PILRA IGHMBP2 NPIPB12 ERV3-1 ZNF124 NARS2 RPL7L1 KANSL2 IFNAR1 GPX8 TICRR C15orf40 SLC25A26 TGOLN2 ARFGAP3 RBL2 OS9 SRA1 HSD11B1L STEAP3 FBXO7 MPRIP TESK2 PCDHA10 RAB27B DDX51 NCOA6 IRAK1BP1 ENOSF1 RBIS TES CUTA CHD1 NELFCD RABL2A COG7 ZNF480 EIF2A ZNF266 CNGA1 MRPL19 ZNF432

Column: 41467_2023_42560_MOESM12_ESM.xlsx-iPSC-PPC_Gene-Isoform-Unnamed_6; 41467_2023_42560_MOESM12_ESM.xlsx-iPSC-PPC_Gene-Isoform-Unnamed_7
Caption: iPSC-PPC transcriptome, we examined the distributions of egQTLs and eiQTLs per gene. Of the 561**9**  Supplementary Data 9
Genes (341): RPL13 ZNF417 SPIRE2 IGF2R CCHCR1 CPZ RPS27L SARM1 ZNF665 MON1B TICRR ANTKMT CHD1 ZSWIM7 WDR86 UPF3A PRKRIP1 INPP5F GSDMD NDUFAF8 IRF6 NHERF2 TES SLC2A14 MRPL11 NOD1 SCRN3 ORC4 PDE4DIP ERVK3-1 ZNF738 SMIM19 NDRG4 SRA1 PROCR XRRA1 ITPRIPL1 MAP1LC3A MICA GAA KDELR3 SELENOI ERV3-1 C17orf75 FBXW8 ENOSF1 OS9 FBXO7 KLHL18 TAPBP RIOK2 WDSUB1 ZNF580 ZNF232 C5 EIF2A PGGHG RGS14 MMP24OS DTYMK PDCD6IP SENP7 IP6K2 HLA-A ZNF266 NME6 SDR39U1 CYBC1 CPS1 ZNF480 CDC50B TPGS2 NCOA6 SLC35E2B RBIS ILK PTER TGOLN2 IRAK1BP1 ZNF419 SLC44A3 NUDT14 ZNF124 MGRN1 GSKIP ZNG1A XPNPEP3 UPK3A ACTR8 VWA5A MRPS18C PATJ ZNF468 HADHB NDUFS5 ELP5 KIAA0513 ZXDC ACP6 NARS2 CD151 SNRPB2 RMDN1 RHOQ DKKL1 ZNF429 DEMA1 IFT122 AP1M1 SLC2A1 MOV10 RPS28 HLA-B PXDC1 NAA38 POLL ZNF880 SNRNP35 MLH3 APTX CCDC50 CBX7 EMC9 ELMOD2 TMEM50B HEATR6 ZNF83 GPX8 SSR1 AREG RTRAF EIF5 TMEM216 LSR CBY1 STEAP3 FUZ SCAMP3 MZT2A LRATD1 BAZ1A IFNAR1 TVP23C ADAM15 SIRAL2 SYNRG ZNF816 IFT38 HSD11B1L PRKD3 ATL3 UVSSA TAMM41 VIL1 KCNJ16 SLC25A23 SH3YL1 TRAPPC2L ZNF544 TM2D1 MCM8 C1GALT1 NELFCD SCGN CCDC60 PCGF3 KHNYN LENG8 ZSCAN21 SMUG1 AP3D1 SIRPB1 SETD4 AMN GSTT1 APIP TSPAN31 ZFR2 CNGA1 ASAP1 AP3S2 RPH3AL DRAM2 MARVELD2 XRCC1 KCTD15 ZNF568 CRYBG2 MRPL42 BOC POLR1D HLA-DPB1 TMEM128 CENPU BKGD GOSR2 BTN2A2 ZNF226 IGHMBP2 ZNF432 RABL2A HYOU1 HLA-DQB1 RETREG2 SRGAP3 TESK2 NSUN2 AGAP4 NPRL3 AP4M1 ZNF286A CCDC32 CPSF1 TOR1AIP1 RAB27B DDX24 OGG1 ZNF737 DDX11 FOXRED1 METTL2B PYM1 RPL7L1 RBL2 C11orf24 LPP UROS DNAJB4 GCAT MRPL19 ARHGEF7 ZNF585A SNAPC5 ZNF765 IFI27L1 CRIPT TMEM18 PILRA MXRA7 RAB17 CHRNB1 GPR157 ANAPC13 HDDC2 SPATA20 CCZ1B PYROXD2 MEAK7 GUF1 ARFGAP3 PCDHB16 CAST ZNF85 ALDH3A2 GPX1 AP1M2 PPFIA1 CCDC74B NDUFS1 VARS2 CIAO3 NPIPA1 ERAP1 ELOB POLR2D SLC25A26 AS3MT USP36 TAF1C CTSB GSTO2 KRI1 SNX19 FIGNL1 BRICD5 MAN2B2 D2HGDH CENPN THEMIS2 ATP6V0E2 ARL17B ZNF749 ERP27 ASB1 MITD1 DDX51 LSG1 UNC50 LYPLAL1 NTPCR TMEM14B NSUN4 THNSL2 DECR2 NID1 NEK3 PHLDB3 GPR108 CNIH1 DMAP1 NOMO3 LYRM4 RPL9 MRPL18 FLYWCH1 WASHC2A COG7 PSMG4 DDR1 NUDT2 CUTA PARP11 PPT1 TBC1D23 KANSL2 CDC25C SAT2 LTAP1 LTA4H WHRN HLA-C C15orf40 MAP3K10 NT5C3B ZNF567 ZNF600 MPRIP MTNAP1 ZNF718 YBEY SPMIP5 PILRB POMZP3 FASTKD3 SLC35F5 NEO1 FAH AMACR FDXR TEP1 PCDHA10

Column: 41467_2023_42560_MOESM12_ESM.xlsx-iPSC-PPC_vs_Adult_Islets-Unnamed_2; 41467_2023_42560_MOESM12_ESM.xlsx-iPSC-PPC_vs_Adult_Islets-Unnamed_3; 41467_2023_42560_MOESM12_ESM.xlsx-iPSC-PPC_vs_Adult_Islets-Unnamed_4; 41467_2023_42560_MOESM12_ESM.xlsx-iPSC-PPC_vs_Adult_Islets-Unnamed_5
Caption: iPSC-PPC transcriptome, we examined the distributions of egQTLs and eiQTLs per gene. Of the 561**9**  Supplementary Data 9
Genes (732): CFAP95 SLC35F3 MRPS7 ATP6V0E2 TSPAN15 RPUSD3 SMPDL3B TRMT61B ERCC8 KBTBD11 AVEN NIPAL4 EPHX2 ZC3H3 TMEM255B VARS2 TMEM141 SPG21 NAV3 SLC38A10 CCT8 ZNF554 DRAM2 RETREG2 NPIPB13 TCTN3 HEATR6 C15orf40 ABHD4 ACOT1 EDEM2 GPX4 PPIL3 CRYZ DARS2 H6PD PWWP3A KRI1 TOMM7 PIBF1 MCM8 SWT1 NME6 POMZP3 CMTM3 TPP1 STYXL1 SLC17A1 METTL27 GRTP1 IAH1 CPS1 SPIRE2 SYT3 INTS1 ZNF155 TAF1C GCFC2 PEX11G SAMD12 SLC25A24 CHMP3 SOHLH2 PDCD6IP EFCAB13 TCEA3 CAMLG ARHGEF35 YBX2 PRPF6 MRI1 DUS3L ZNF429 PON2 NMRAL1 SRR TBC1D23 TMEM38B COX6B1 LRRC37A RDH5 KNOP1 N4BP3 MMUT ARHGEF7 LAYN CFAP263 FDXR TIMM10 ARL16 CARS2 CKAP2 CHMP2B TRPV2 TTC32 TXNDC5 ASAH2B CZIB EMC1 UFSP1 FAHD2B SDHAF4 CEBPZ CPNE1 ZNF708 TMEM242 MGST3 AGA RGS2 PHLDB3 ALDH1B1 TSEN15 IBTK NME1-NME2 GMCL1 C17orf107 CD14 TRIM38 CAT FARP2 WARS2 GSTM4 STON1-GTF2A1L GLB1 SAMM50 S100A14 FADS2 PYGL ATP6V1G2 PNPLA7 IQCB1 GPX7 LTBR ERAP1 PEX6 TMEM14C SLC6A19 CBY1 SLC25A27 LSM7 SLC47A1 ZNF559 CCZ1B DIS3L RGS14 SARDH ZNF419 PDHB MARVELD1 LDAH RPS10 FAXC HAUS4 ACP6 PNP SMAD3 PLCH1 FMOD CABCOCO1 DSG2 GNL2 KRABD2 SAXO6 NAAA IFITM3 NMI ZNF559-ZNF177 GOT2 WASHC2A FAM221A PWP2 PNKP SAAL1 SIRAL2 BKGD IFIT5 LNP1 DDX59 NDUFA3 SVIP NSUN4 NIPSNAP1 GNB3 NDUFA10 ACADM NDUFS5 GRAMD1A PIGP MRPL54 BTN2A2 PILRB MICA ANAPC13 NQO2 PIANP PAAF1 ACCS VAMP1 DDX11 GPR108 IQGAP1 KIAA0040 AURKC SIRT3 EBPL GOLGA8B HEMK2 SFXN2 GOSR1 NUDT2 SNRNP25 SLC16A13 SPTLC1 ALDH16A1 STMP1 NAPRT CEP68 LYPLAL1 AK9 HDDC2 METTL26 WASHC3 CSTB GNG10 CENPX SLC39A10 ATP5MC2 ARPIN-AP3S2 KNSTRN RHOD TRPV3 NSA2 STXBP2 ZNF302 CPT1B PCDHB8 TIMELESS ZNF432 LEMD2 ZNF718 TBC1D9B TMEM220 SEPTIN2 TMEM98 TNNI3K ANO3 DPYSL4 TDP1 PYROXD1 IKBIP COPG2 MRPL21 SLC35E2B CD151 DMAP1 CCHCR1 CCDC107 SRP72 DRC8 TMEM185B D2HGDH LRRC69 TVP23C TRIT1 ZP3 MGRN1 HRC VAMP8 CHMP4C KANSL2 IL10RB GSTT2 CTSH HYAL3 SLC60A1 HLA-A TGDS AP4M1 NUP43 GPR180 SMPDL3A CDC50B FIBP FAM3B SCRN2 CDC16 ESS2 HIKESHI SEC14L6 CABLES2 ERV3-1 SNX29 STEAP1 CHPT1 ATP23 NPRL3 C19orf33 TMEM179B UQCC1 ADA2 ZNF500 MEAK7 AGAP4 FLCN TMEM232 SRD5A3 PHYHD1 PSMC5 NOMO3 ANXA13 GSTO2 HLA-DRB5 PILRA ZNF425 TMEM179 IL17RC FANCF LCA5L NME1 PSEN2 TMEM45A SRGAP3 DCAF16 SMU1 CLUL1 TOP3A PCYOX1L ZNF100 OS9 ATP6V0A2 NARS2 MRPL34 TAMM41 ZNF468 NDUFA6 COQ5 S1PR2 CDO1 FLYWCH1 TCP11L1 BSPRY DDX1 ZNF737 ZNF34 CD68 RGPD8 RCN1 SPTY2D1 ASCL5 RMI2 UBXN2B ARL3 C4orf33 CHCHD2 APOBEC3B PALMD ATP2C2 LPIN3 NBPF3 B4GALT7 FHAD1 LYNX1 RBM6 CADPS2 FAM234A ASNSD1 AS3MT HSDL2 NTPCR DACT2 HSD3B7 PGLS TTLL12 SLC25A41 TRIM66 CAVIN3 LARS2 PEAK1 ALDH18A1 SHISA4 CLBA1 NAXE CEP57 CDC7 MXRA7 SUMF1 NMRK1 ZNF124 KYAT3 ACO2 IVD MPC1 HAAO POLR1E CYBC1 PCCB ZNHIT6 LRPPRC ZNF66 EEF1AKMT3 DECR2 FBLL1 MRPL39 SNAPC1 ADA TMED6 CPSF1 PRR15L SLC25A51 SERAC1 CYSTM1 IFT38 GGACT CFAP251 FAM20B CSGALNACT1 CLN8 ZNF260 DHRS4L2 AKAP3 GSTZ1 ZSWIM7 ZNF107 RPS28 IGFALS ATP5PO PRSS35 ELAC2 ACP2 HSD17B12 GRHPR PIGN MUL1 NELFB TMEM9 MRPS10 PLCG2 GBP3 NT5C3B TMEM230 IFI27L1 PPIE RPL10A TMEM68 NAALAD2 LIAT1 ZNF320 TMEM80 SNX19 SPSB2 NGDN RPL12 C17orf75 NCMAP TBKBP1 CAPG NAGA SH3BP1 GSDMD KDELR3 GUF1 TMEM229B FOXRED1 MICB ZNF181 RPS6KB2 SUCLA2 SLC2A14 SLC44A5 PTPRCAP STOX1 ZNF177 GTF2H5 UPK3BL1 TTC27 APOBEC3G DDX51 DCAKD SIRPA DR1 HLA-DPB1 SLFN5 SURF6 POLI RFWD3 IFT46 AMH EIF2A B3GNT7 UNC50 HLA-C HLA-F NME7 RPL9 RPAP1 ZNF593 ELP3 HDLBP XRRA1 CLDN7 RPL36AL A4GNT SPATA20 MANBAL DHRS1 POLR1D DYNC1I2 CSE1L U2AF1L4 HIBCH LRWD1 LRRC37A2 B3GALNT2 EIF2AK4 EEF1AKMT2 FAM174C MASTL GTF2A1L PGAP3 TEP1 TRIP4 NEK3 SMUG1 SLC36A1 ACOT2 MLH3 PRODH CPT1C DRC2 SMPD2 LYRM2 ENDOG EPDR1 SHPK CNGA1 GALC TMBIM4 LTBP3 RIPK2 CENPK DPY19L2 IQCN MFAP2 CARD11 BBS2 GLO1 MRPL14 SIRPB1 SLC17A4 MFGE8 TP53I13 HDHD2 PLCL1 IRAK1BP1 NIPAL1 SNUPN YTHDC2 ETHE1 NELFCD FBXO36 TMA16 DDX42 COX6C NMT2 ELP5 TUFM PGM5 GSTM3 HLA-DPA1 DDIAS CYB5R2 DCAF4 TMEM245 PMM1 WDSUB1 HYI WRAP73 UROS ZNF584 SMDT1 ZNF738 GSTM5 MRFAP1L2 ZNF215 PPDPF CTSF AP3S2 LRRCC1 NDUFS1 DNAJC15 MARCHF2 DAP CENPU HELB GOLGA6L4 HLA-DQB1 RPS14 ANO5 PROC RPL28 ENPP5 PACC1 CENPQ FES PIGX CRAT APIP PHF11 RNF5 LRPAP1 PALM3 RGS19 SYNGR2 EXOSC6 MFN1 ADAT1 SLC60A2 MCOLN3 TCF19 RIOK2 LYRM4 CLDN16 TBC1D9 ZFAND2A A4GALT LYRM9 SPP1 BTN3A2 DHRS7 TIMM22 FANCG ZNF880 VTN CWC15 CWF19L1 DCTN5 DHFR GLE1 NPC1 SURF1 LY75 RWDD2B GSTT2B ULK3 IFI27L2 TLCD3A HACE1 SPART NEIL2 EIF3C GDI2 ZNF707 ZNF749 IL1R2 IGHMBP2 ST7L CFAP91 RPSA ITPA AP3M2 TOR3A TSFM KIAA1143 ZNF85 HSD17B8 PSORS1C1 TRAPPC4 ATIC YWHAB THNSL2 KIAA1549 CACUL1 ZG16B CCDC32 DGCR6 GAA PRMT7 KLHDC7A DLG5 FAM20C ZSCAN21 PLEC ANGEL1 CCDC90B ACOT13 RNF166 MRPL19 AIF1L PLEKHB1 ADGRF3 LIN7C CPXM2 GUCA1B HLA-DRB1 PNMA8A TAF1B MAN2B2 BMP8A VWDE PPIL1 ZNF586 AMACR CGREF1 TBC1D2B SV2B NSUN2 FAHD1 LSG1 FRK TMEM17 SMIM19 ALDH9A1 PDHX UMAD1 CBLN3 RNF6 RMDN1 NFX1 COG7 SETD9 ASCC1 ERAP2 PSMB5 ELFN2 SMARCB1 FUT2 SH3YL1 DBNDD1 CHRNA7 ADGRE5 NUTM2A RRP7A

Column: 41467_2023_42560_MOESM12_ESM.xlsx-iPSC-PPC_vs_Adult_Islets-Unnamed_6; 41467_2023_42560_MOESM12_ESM.xlsx-iPSC-PPC_vs_Adult_Islets-Unnamed_7
Caption: iPSC-PPC transcriptome, we examined the distributions of egQTLs and eiQTLs per gene. Of the 561**9**  Supplementary Data 9
Genes (732): ELP3 ACADM ALDH9A1 FAHD1 ERAP1 SPSB2 TIMM10 CAT TBC1D23 HDLBP FOXRED1 EXOSC6 MRPL34 GOLGA6L4 SNAPC1 LRPPRC DARS2 IGHMBP2 ACOT13 LY75 LSG1 HDHD2 MCOLN3 H6PD ADAT1 HSDL2 ULK3 DDX59 BSPRY GOT2 CGREF1 TIMM22 SPTY2D1 MGST3 MARCHF2 UROS DPY19L2 TAF1C CHPT1 AS3MT ANO5 ZNF66 CLUL1 TGDS RMI2 COPG2 EFCAB13 DRC8 EIF2A DDIAS TSFM FAM20C AGA PHYHD1 TLCD3A ADA2 MMUT FAM174C GUCA1B LIAT1 SLC25A41 DMAP1 AK9 ANO3 CWF19L1 TMEM185B TTC27 GSTM4 SLC44A5 KRI1 NSUN2 POLI MPC1 ATP23 SLC25A51 SNX29 GTF2H5 CDC50B HLA-C RHOD NME1-NME2 IFIT5 GPR180 NAPRT TMEM38B STXBP2 TMEM230 HIKESHI MUL1 PPIL1 ASCC1 AP4M1 ZNF593 TRIM38 PSORS1C1 FAM221A IFT46 CTSF PTPRCAP CHCHD2 TBKBP1 TMEM232 CENPK CHRNA7 PPDPF MASTL ZFAND2A GSTT2B MXRA7 CCDC32 ZNF559-ZNF177 PEX6 ZNF215 VARS2 ZNF320 ACOT2 ZNF302 GMCL1 ATIC SH3BP1 SAMD12 SRD5A3 IFT38 ZNF554 RPS6KB2 HLA-A HSD17B12 NARS2 MCM8 GRAMD1A ANXA13 NUTM2A FADS2 C17orf107 COQ5 CCZ1B FAM3B HAUS4 TTLL12 U2AF1L4 ANAPC13 MRPL21 SLC35E2B NUP43 FBXO36 IQGAP1 PIGN PROC HIBCH PHLDB3 DIS3L KIAA1143 TMEM179B DCAF4 ACP6 FHAD1 KIAA1549 ZNF34 IFITM3 SLC35F3 COG7 TIMELESS NSUN4 GSTT1 SHISA4 ZNF85 DHRS7 MICA HYI SLC38A10 TVP23C ADGRE5 SLC2A14 TEP1 ZNF429 TMEM229B VAMP8 ZNF718 CPS1 CEBPZ ASCL5 COX6B1 MRPS7 PNKP PHF11 ELP5 DPYSL4 RGPD8 NDUFA10 SMU1 ARL16 CMTM3 EEF1AKMT2 ACP2 S100A14 IKBIP RPL28 TMEM98 EEF1AKMT3 SYNGR2 KRABD2 ACOT1 PRPF6 CTSH ARHGEF7 NME1 CZIB RGS2 SNRNP25 DRC2 CARD11 POLR1D CEP57 ADA SMPDL3A TMEM242 TMEM14C CYBC1 PSEN2 HEATR6 NEK3 FLYWCH1 DCAKD ZNF177 EPHX2 SDHAF4 FANCF DLG5 UNC50 DNAJC15 SLC25A24 YBX2 CENPQ HYAL3 GTF2A1L ETHE1 RPL12 LPIN3 HAAO EBPL NAAA TMEM245 LYRM4 GDI2 RNF5 DBNDD1 ZNF708 NAXE ZNF880 METTL27 CD14 SWT1 DCTN5 SURF6 SNX19 STOX1 DHFR GGACT HLA-DRB1 MFAP2 RNF166 PWWP3A TUFM TMEM179 RPS28 ZNF737 LCA5L WARS2 SIRT3 LDAH IFI27L1 SUCLA2 ZG16B CPXM2 TMA16 STON1-GTF2A1L NOMO3 FIBP CAPG DUS3L TAMM41 ACCS TBC1D9 SYT3 BTN2A2 LRRC37A SLC16A13 TRPV2 LRRC69 CLN8 CD68 LTBR EDEM2 NAV3 NEIL2 SLFN5 POLR1E SMAD3 NGDN TBC1D9B MRPS10 ALDH1B1 SERAC1 STYXL1 MFN1 LYNX1 C17orf75 ELAC2 HLA-DQB1 SPTLC1 LRPAP1 PCDHB8 OS9 ST7L CDO1 LTBP3 HLA-DPB1 THNSL2 MRPL14 SLC17A1 NAGA NDUFA3 PDHX ADGRF3 UMAD1 VAMP1 NELFB PDHB PCYOX1L PIGX POMZP3 CCHCR1 CHMP4C SIRPA UQCC1 ERAP2 ESS2 FLCN CFAP263 AIF1L TRPV3 LARS2 SFXN2 CCDC90B TNNI3K PLEKHB1 EMC1 BKGD ATP6V0A2 CBLN3 EPDR1 CD151 NPIPB13 DDX51 LSM7 KYAT3 S1PR2 GNL2 CADPS2 TMEM68 TMEM220 AVEN KBTBD11 SMPD2 SUMF1 PIANP MGRN1 PGAP3 ASAH2B GLB1 HSD3B7 DRAM2 MARVELD1 LRWD1 N4BP3 NPRL3 NTPCR AKAP3 AP3M2 RPSA MICB EIF3C NDUFS5 PAAF1 ANGEL1 ZNF738 PYGL HSD17B8 ATP2C2 NCMAP SEPTIN2 UBXN2B TRIP4 IBTK CKAP2 GUF1 CABLES2 FAXC SV2B IQCB1 GPX7 WASHC3 TRAPPC4 GALC CDC16 PGM5 UPK3BL1 HLA-DRB5 GRHPR NME6 ZNF260 GRTP1 TOMM7 DGCR6 CNGA1 PWP2 NIPSNAP1 GSTZ1 SLC25A27 CEP68 WRAP73 PLCL1 MEAK7 TMEM45A GSTT2 IL10RB TCF19 NT5C3B NUDT2 VWDE A4GALT RBM6 KIAA0040 DHRS1 TTC32 SLC17A4 NDUFS1 PILRA CDC7 INTS1 RIPK2 SLC60A1 STEAP1 BMP8A TCP11L1 SLC60A2 LNP1 PEAK1 ELFN2 TMED6 NPC1 TMEM80 AMH TRIM66 SETD9 LRRC37A2 NIPAL1 FAHD2B LRRCC1 SCRN2 HACE1 DAP SRR IL1R2 SLC6A19 IGFALS PYROXD1 ATP6V0E2 PIBF1 PCCB APOBEC3G STMP1 GNG10 ZNF155 PLEC TSPAN15 RPL9 SPIRE2 MFGE8 ATP6V1G2 RDH5 ALDH18A1 C4orf33 CLDN16 GSTM3 GNB3 FUT2 TMEM17 B3GALNT2 BTN3A2 A4GNT MRI1 CFAP251 NELFCD NMT2 GBP3 LYRM9 DECR2 DDX1 SPATA20 RGS19 NSA2 IRAK1BP1 SLC47A1 ZNF181 SMPDL3B MRPL39 GAA IQCN TRMT61B CPNE1 CENPU AP3S2 PRODH CYSTM1 RNF6 LEMD2 PRR15L FDXR PON2 CENPX LYPLAL1 SHPK TSEN15 CFAP95 TCTN3 DYNC1I2 RPUSD3 DCAF16 TRIT1 PACC1 CHMP3 NIPAL4 TAF1B NFX1 CSTB RCN1 CARS2 RETREG2 PPIL3 SLC39A10 HLA-DPA1 GSTM5 AGAP4 VTN DSG2 ZNF584 ASNSD1 CHMP2B TMEM255B AMACR ENDOG KDELR3 SRP72 PDCD6IP NMI ZSWIM7 PLCG2 HELB CSE1L ZNF749 SMDT1 APOBEC3B SOHLH2 RWDD2B ZP3 C19orf33 EIF2AK4 ZNHIT6 DDX11 TMEM9 SARDH CLBA1 ZNF500 NQO2 FANCG METTL26 CLDN7 LAYN GLO1 CRYZ SLC36A1 ZC3H3 ZNF124 PIGP SPART PILRB KLHDC7A FES RFWD3 CACUL1 ARPIN-AP3S2 PRSS35 NAALAD2 TBC1D2B RGS14 TMBIM4 PPIE CWC15 MAN2B2 SPP1 RPS14 DHRS4L2 GSDMD GSTO2 COX6C HDDC2 C15orf40 ALDH16A1 TPP1 GOLGA8B CFAP91 TOP3A ZNF468 ZNF107 IFI27L2 ZNF419 FAM234A PALM3 SMARCB1 SIRAL2 RRP7A ZNF559 GPR108 B3GNT7 NBPF3 SVIP ERCC8 SAAL1 CAVIN3 MLH3 PMM1 DACT2 MANBAL ACO2 KNOP1 CPSF1 ARHGEF35 CAMLG IVD ZSCAN21 RPL10A FARP2 RPS10 PRMT7 ZNF707 SRGAP3 NDUFA6 SEC14L6 PSMC5 ZNF100 BBS2 RIOK2 FRK MRPL19 RPAP1 CBY1 GOSR1 CSGALNACT1 LIN7C SAXO6 RMDN1 CABCOCO1 SURF1 KANSL2 APIP D2HGDH HLA-F SPG21 FAM20B PNMA8A GPX4 ENPP5 NME7 WDSUB1 KNSTRN DDX42 CPT1B SMUG1 B4GALT7 TDP1 SMIM19 TOR3A CYB5R2 ATP5MC2 XRRA1 FBLL1 CCT8 IAH1 ARL3 PSMB5 FMOD ZNF432 SNUPN SIRPB1 NMRAL1 SH3YL1 MRPL54 PNP PGLS CRAT NMRK1 RPL36AL TXNDC5 PALMD TMEM141 DR1 PEX11G ZNF425 CPT1C ERV3-1 PLCH1 CCDC107 ABHD4 ITPA ATP5PO YTHDC2 HRC GCFC2 HEMK2 ZNF586 PNPLA7 GLE1 LYRM2 SAMM50 YWHAB TCEA3 AURKC WASHC2A TP53I13 UFSP1 IL17RC

Column: 41467_2023_42560_MOESM12_ESM.xlsx-Graph_Input_eASQTL-Unnamed_4
Caption: iPSC-PPC transcriptome, we examined the distributions of egQTLs and eiQTLs per gene. Of the 561**9**  Supplementary Data 9
Genes (1756): COX7A1 TMEM230 ANKDD1A PIGQ ZDHHC5 MPV17L TRIOBP TMEM176B PDCD5 MTAP SLC3A1 NDUFAF4 LPP NOL10 SNX25 TMPRSS4 FTO AK6 GCAT CYB561D2 RCHY1 KCTD15 STX2 CLPS PNKP LOC102724560 ZNF718 ZNF232 PGAP6 CALU CCDC74A NUP85 TPM2 RNF185 GFPT1 ZNF600 HSD17B1 POFUT4 MTUS1 ZNF587 GNS NOM1 EIF2B1 SLIT1 RTRAF ACCS MKRN2 GTF3C2 PCDHA11 ZNF518B KCNA6 SCFD1 SFTPA1 SLC25A27 RIOK2 BEST3 CGGBP1 SNIP1 SLC2A11 CDC16 TCF7L2 GTPBP4 ACADM SNRNP27 U2SURP MAP3K6 FAM20A NMT1 NARF FOXK2 TCTN3 VEGFB KIF26A PVRIG NIT2 NTPCR MXRA7 MMAB ZMYND19 WHRN DNAJC25 PIGV SMIM8 MAPT MRPL24 PPP3CC KIAA0753 ZMYND12 SCAMP3 TVP23C SIRAL1 TMEM220 NIPAL2 FAM177A1 SHC2 PRXL2A COX20 PTPN18 INO80E LPIN1 ARL17A STYXL1 LIG1 RASA4B RUFY1 PON1 LTA4H TINAGL1 SIRPB1 MAN1B1 PSMC5 TWNK GLRA3 RDH5 RCCD1 ZFP91 ZFR2 MISO1 GALNT16 SMDT1 ARFGAP3 DNAJC15 CDH2 STX8 MARK3 ACBD4 MRPL42 SYNE4 LYSMD4 CS UIMC1 ZNF589 PPA2 CYP27C1 SLC22A5 NUP43 UPK3BL1 SDHA GSTP1 TRPC4AP MMP25 EEF1AKMT2 KIAA1143 RHPN2 NDUFV3 COX15 MRPL48 DDB2 MLF1 SPIRE2 GFER SLC2A8 ALDH3A2 LARGE2 SIX3 WDR18 MTCH2 GOSR2 GALT ZNF749 GCLC OXA1L SLC25A23 CLN8 CFAP410 CNOT2 TRIM4 AMN CCDC134 DGKB PHF10 AGAP9 SEMA4G PC IL1R2 DCAF4 PRELID2 B4GALNT1 DCTN2 ZNF528 TCAF2 CFAP69 SLC2A14 FAM149A MAEA VIRMA OS9 MAPK13 SIX2 NENF CENPU ZNF765 ADAMTS16 PSMD9 MRPS21 CLCN3 C6orf141 AKR1A1 WASHC3 ZNF7 NPC1 PPA1 KGD4 SYPL2 TBC1D31 LY6H UAP1 STBD1 SLC35E4 MPRIP KIFC3 ZNF223 FAM20B CTDNEP1 RBMXL1 FTCDNL1 CAT SIPA1 LYRM4 KIAA0586 CC2D1B TMEM175 PPP1CB FOXH1 ZNF814 ZNF286A PI4K2B TBCK CPT1B TAMM41 PSEN1 ADGRE5 ARPIN-AP3S2 TRAPPC2B MFN1 CARS1 PCDHA9 MRPL36 TPM1 CLTCL1 TACC2 MYOM2 CDC7 CRELD2 TMTC4 DRAM2 UVSSA MED17 SIRAL2 EIF2A COLEC12 ERICH5 GNAL ACTR8 TEP1 LTBR LIPT2 CCT7 SLC25A15 GPATCH2L CA11 TCTN2 ARSA CAMK1D STAP2 ITGAV PARP8 SLC44A3 SLC45A3 ASB1 ACAD8 TUBG1 GMPPB IFT122 DPM2 UPK3A POLR2E NME3 SLC19A3 UFSP2 PFKL VIPR2 LIN7B RABEP1 FYCO1 NDUFA10 FKBP9 MTHFSD HES4 VAV3 GDPD5 SURF1 ST3GAL3 C4BPA DPH3 AP4M1 NFKB1 PALS2 ZNF816 LXN PPFIA1 QDPR ZXDC RP1L1 ENTR1 MTNAP1 ATOSA RAB29 ALOX12 NDUFAF1 POLE4 MFSD12 BOLA2 TMEM263 RBL2 CHLSN BCR MTA2 TRIM61 SELENOO CRELD1 CTNNBIP1 CHP1 EML5 RPS27L ZNF738 ZNF180 QSOX2 GPSM1 KLRK1 RCN3 KCNJ16 WAC MARCHF8 ST6GAL1 DDTL GSTM5 DNHD1 RCC1L EIF5 ACP6 DOK3 D2HGDH NMI DDX59 ITGB1BP1 DIABLO RNF220 CFAP91 ETV1 MUC4 ATP2C2 SPATC1L FAM47E CRIPT NUP42 SLC25A37 WIPI1 DPEP1 EIF3E SRA1 LIMD1 OVOL1 SLC67A1 GAPDH RHOA LIMS1 TAF8 ERV3-1 PSMD5 IL17RA IL32 PPP2R3C CCDC66 MRPL40 NARS2 POLE ACP1 NOTCH3 TUFM EFR3B RPA2 ERVK3-1 TRMO TVP23B ZNF700 SRGAP3 PARK7 CDC25A NPNT EEF1G MRPL55 RSPH10B2 RGS14 B3GALT6 RRBP1 MUS81 C11orf24 ZNG1A LSS ERO1B ZNF419 DMTN CPT1C ZNF761 SFI1 DDX51 TOR1AIP1 ESYT2 GPR108 PAK4 SPATA20 SELENOI TESMIN SERPINB1 ORMDL1 PXYLP1 TTC23 PTCHD4 MGST2 SCN1B MRS2 TPP1 CTSH POMZP3 NICN1 FAM174C GNG10 FZD3 CARD9 POLR3G NPM1 PRPF18 PRTG ZMYND15 RIN3 THEM4 NAA38 SLC1A5 PCDHB16 CAVIN3 BNIP2 PRDX1 KCNMB3 NRP1 MMP24 ZDHHC3 HERPUD2 C1orf54 PXK PARL BKGD SCAMP2 OPN3 RNASET2 POLD3 TMEM267 PHYH NHERF2 KRTCAP3 ACOT2 RRM1 HSP90B1 CHPT1 LONP2 CBR3 GTPBP10 DKKL1 SLFN13 ZBTB48 LITAF CLDN15 USP6 SNAPC4 PYROXD1 CCDC198 HGS TUBB2A CTSB SERP1 APIP EMID1 CLBA1 CROCC MC1R NME6 THUMPD3 FGL1 SLC9B2 SUOX PPIG NDUFS5 SNRNP35 UNC50 DDX11 IP6K2 ATAD3B ZNF773 NBPF1 ZNF480 AAMDC POLRMT RMDN1 PCDHA6 SLC25A26 ANO8 HADHB NUDT14 CYP2D6 CALML4 CISD2 CFAP44 ELP2 FXYD2 GPX8 FN3K HYI RECQL CAV2 FAAH CYP2B6 FIGNL1 RBM25 SNRPD3 POLL COL15A1 ADORA2B PCDHA10 NCAPG INO80B CCDC180 LYPD6B MVP HDHD5 MARVELD2 SERAC1 DZANK1 SCO1 PLEKHG5 MPZL3 RMC1 LAMTOR4 DMAC1 ATL3 CTSF VWDE FNTB EIF4B NEK6 ANTKMT SNX19 DGLUCY TMBIM4 CDK10 ZNF3 NSUN4 EPB41L1 SPMIP5 CTSZ EIF6 PHLDB2 TIGD7 RPL14 HILPDA LRIG2 RSPH10B C4orf33 STPG1 SEPTIN8 PRR4 C10orf88 FBXO7 ZNF34 AP3D1 PTK2B DBF4B LBHD1 PTDSS2 GSTT2B TMEM177 ERCC6L2 CHRNB1 ATM MS4A7 HEXD SRP14 IGHMBP2 P4HB CNTF LCN12 BABAM1 PTGFRN CPS1 MPPE1 MMP24OS TRMT1 ADHFE1 PMPCA SQSTM1 C1orf159 FAM3B PRPSAP2 SMIM7 HSDL2 ENO2 B4GALT4 RGPD8 C15orf40 CEPT1 ZNF639 ZDHHC24 GTF2H1 CLDN3 LGALSL ASAH1 PDPK1 KANSL2 TAF1B GINM1 SSR1 YPEL3 MORN4 TMX1 TPSD1 TAF6 NEIL2 ERI1 SLC38A9 ELP5 IGSF21 SPAG8 TMEM216 PRKCD UBXN6 GOLGA8A IVD TTC8 NNT STAG3 MELTF LRP11 PRR13 TRPV5 RAC1 JUP POLA2 SLC41A3 CPNE3 PDGFRL ZNF417 TBCD SETD9 ARHGAP8 WASHC2A RCL1 ZNF567 TRIM16 BRWD1 UROS TMEM245 PEF1 CES1 MYO5C PDIA3 LIPA TTC19 RMND1 BTN2A2 ZNF577 GATC SUPT4H1 MED10 KLHL18 PTOV1 DNAJC18 AP2M1 POM121 HEBP1 SPOCK1 SUPT5H STRBP SULT1A1 NOTCH2NLC CAPG SLC29A3 ATG10 GMCL1 C15orf61 MOK IDUA UCP2 CEP72 TK2 PCP4 LRRC75A WDR97 TES CHAF1A PIGC PITRM1 PRKRIP1 PARP2 CXXC5 CCZ1B ZNHIT6 NPC2 ZNF354A PSMD6 METTL2B AMACR NMRAL1 TMEM128 CPNE1 CD59 DNMBP SMAD5 OSCP1 NDUFS1 C1RL SLC25A51 CYP3A5 SLC38A10 SARS1 TXNDC5 DHRS4L2 CARD11 TLE5 HPS1 GUCY2C COX4I1 DNAJA3 BCO2 C1QL1 ACSF3 POLR2M F11R EXOSC9 CYP4F12 FAIM MUC20 TAGLN MUTYH ZSWIM7 EXOSC7 B3GNT4 PHIP ZNF506 CBR1 NMD3 THNSL2 PLEKHA1 WDR55 BAX DCXR SH3BGR GSS SLC29A1 ZNF626 SLC3A2 TTC12 SLC41A1 PROCR DDX43 RHOC WSB1 PLOD3 ANKRD10 MRFAP1L2 MRPL51 ATP5MJ CNPPD1 DMAC2 PYCR2 METTL27 EIF1AD FAS FTCD ZFYVE19 DPY19L3 ZNF195 DENND2A OSGEP CYP2C8 SPATA7 HEATR6 BCCIP CCNB1IP1 HAP1 ITPRIPL1 IFNAR1 IGFN1 ESPN HINFP PCSK7 ELMO2 NAPRT FLCN THOC5 TMEM51 TMEM163 ITM2C PIH1D1 WWOX ANAPC13 ZNF778 TSEN54 CHFR MASTL MRE11 PSRC1 CARHSP1 MXI1 SPEF2 SPATA33 PUS10 SPARCL1 TVP23C-CDRT4 ALDH9A1 PLTP ADH5 ENOSF1 HACL2 BIN3 ATF7IP2 SPG21 RHOQ ERAP1 SDHAF4 CDK20 HIKESHI FLYWCH1 BECN1 NUDT5 SHMT1 CCDC68 ETV2 CD4 DMAP1 SPSB2 ZNF432 KPNA1 SERPINB8 ZDHHC11B FOXRED1 CD8B POLR1D MCM8 BTN3A2 MRPL43 EDARADD USP36 IFI27L1 XRCC3 KCNA1 PGM3 FDPS RABL2B ITIH5 NECAB2 VAX2 ETFA GCLM BCAT1 SLC39A4 KRT40 RPS28 REPIN1 ZNF124 RBPMS CCDC74B TFCP2 EXOC3 SCAMP5 KLHDC4 KRT23 FIS1 PPP3R1 KCND3 FXYD6-FXYD2 UPK1B LRRC61 PAAF1 SNRPB2 BANF1 MAPRE1 IFNLR1 UGP2 NQO2 MTHFS C7 SPRED2 POLR2J PCDHB2 PRRG2 LRRCC1 CCDC163 HAPLN3 HRAS NEO1 OXCT2 COG7 COMMD2 NAT16 CDK11B IFT38 STING1 PAM16 SEC16B MRPL37 ABO SLC25A39 GGCX SAT2 ZNF322 SNX14 INPP4A SGCE CCDC60 ANGEL1 BCKDHA EIF3C CBY1 PRDM5 SLAMF8 STEAP3 SEZ6L2 GALNT8 COX14 IL4R ARHGEF5 SSBP4 FXYD6 IREB2 ALDH18A1 RNF25 EMC9 TBC1D16 PON3 ATN1 ATP6V0A1 UBA6 FARP2 EML3 LLGL2 ATP5PF NID1 SPARC MMUT PLA2G4B TRIM38 CTSE ZNF410 ITIH4 ECH1 PFN2 NSUN5 SH3TC1 ATXN2L WDR11 LENG8 MRPS7 WASHC4 HSD17B11 DLG5 PJA2 ORC4 SMIM20 KPNB1 DUSP23 TPST2 ZFP30 SHISAL2B TMEM141 LRCH4 PASK KAT14 PROSER2 GNL3 SEC31A ZNHIT1 RPL7L1 MAP4K4 AURKA DROSHA NPIPA1 NGRN RPF2 MAMDC4 TIMM10 RABL2A DUS3L SFXN4 KHDC1 MON1B MTG1 ANXA11 RBBP9 ZDHHC4 NDUFC2 SLC25A24 PMM2 RBIS KATNBL1 FKBP7 ANKRD9 GCNT2 LMAN2 PLXNB2 UGT2B7 DYRK4 SMAGP LRPPRC SNAP23 CCDC50 AS3MT CDH18 ADGRD1 LGALS9 SRP9 ABAT CCZ1 ZNF880 FBXO10 SMIM1 RBCK1 MARCHF1 GLIPR1L2 ENPP4 NPHP1 PNPLA2 MTG2 TCEA3 PSD3 FAM107B RPS26 HMGN1 ARL6IP4 DKK3 PPM1K SYPL1 RARRES1 LMCD1 LSG1 TMEM129 LRR1 ST8SIA3 DCBLD1 NDRG4 TRIM37 COL11A2 ACTR3C ZDHHC11 WDR27 TSFM SMCO4 CDS2 BAIAP2L2 HBP1 PPIL2 PRKCA GLCE SMIM19 FTSJ3 RAI1 ADAM15 SH3YL1 EDN3 ZNF544 RGS12 MAK LRRFIP1 ZNF717 ZNF585A KAT8 PTGR2 ECE2 FAH IFNAR2 ALG8 SMPD1 ETFRF1 AMPD2 UQCRH ZNF181 STX18 CKB ZNF85 IMP4 AP1M1 PHOSPHO2 SLC2A1 FAM184B AP1M2 CHD1 ZNF483 IRAK1BP1 COL9A2 ZNF304 ZNF623 STK32C SSC4D ZNF468 CYSTM1 FAM228A ARHGEF7 FGGY TP53I13 UPF3A RWDD3 PSME2 PRKCZ DIS3L UBA7 CFLAR SNAP29 ERLEC1 NEK3 SERGEF KIF13A ZNF320 TAF1C CUX1 ETV4 TRAPPC2L ZNF276 BEGAIN RPS2 ZNF568 CNTNAP1 RHBDD2 INPP5E GLO1 KISS1 SFT2D1 GBP3 DOCK6 TRPT1 ARPC1B ODF2L PLEKHG2 ITGB3 RNF8 STARD3NL AQP12B MLST8 NUDCD2 UBE2F ZFAND1 NEUROD1 CDK19 TAPBPL CDC50B DPP7 ECI2 ABCD4 SCAND1 JMJD7-PLA2G4B HIGD1A ORAI2 TMEM50A NUTM2D ERGIC3 CBS CCDC47 CD151 GCDH FADS2 RPL17-C18orf32 RABGEF1 TUBG2 EFCAB13 SLC35B4 ADCY3 RNF212 OPTN RASA4 RWDD2B RPL17 COA8 MCM3AP SNX5 SPECC1L TDRKH TRMT44 HMGB1 RBM19 LRRC19 ITPA RPE SCRN3 SLC25A38 GNL2 PKN2 RPL13 IGFLR1 PYROXD2 ST7L CUZD1 IGF2R ATP11A CCDC122 RARRES2 ZNF79 SLC25A21 CASP3 CCDC125 DRAP1 MIX23 SLC35E2B WDR4 MTCL1 ATP6V1B1 CCNY NIF3L1 ZNF774 PTER NDUFA3 SPATA6L TMEM14A P2RX2 TPR XPNPEP3 ULK3 CTBP2 PILRB NOL4L MZF1 CIMAP3 CDIP1 MMACHC AURKC CYP4V2 RNF149 KDM4C CBR4 PLSCR4 RHBDF2 ZNF333 CD14 KYAT3 ALG5 HYOU1 STAT6 LHX4 SEC16A UBE3B DPYSL4 PCDHB14 ARMC7 ZNF493 ADRA2C NUDT2 OSBPL10 TMEM8B DEUP1 HNRNPK ANO9 XPC XRCC4 TBC1D23 TIAM2 SEC14L6 GSTT2 GLT8D1 SCGN ADIRF NDUFAF8 POLR2D BCL2L2 TM7SF3 AUH MRPL18 ZFTRAF1 C11orf91 PIGBOS1 MRM2 PRORP NID2 CKAP5 PSPH ULK4 HCLS1 CHURC1 NIPSNAP3A BSPRY P4HTM ATP1B1 MAPK12 BBS1 PLEC FBF1 TPRKB DARS1 NUDT19 PPIL3 ODAD1 ZNF497 TUSC3 CHMP1A HDHD3 ACOT1 FBXW8 HARS1 EXTL2 CAMLG IQCB1 UQCC6 ERBIN POLD2 U2AF1L4 PLIN1 MAN2B2 SLC39A13 DR1 PARP9 PLEKHG6 SERPINI1 RETREG2 SEC22C MRPS18C SNX16 THEMIS2 COL18A1 EMILIN2 EEF1AKMT3 ZNF709 AGAP4 NCOA6 PACS1 IL17RC TRIM47 TXNL4A VPS33A CST2 TCP10L MIOS UFD1 MBTPS1 USP53 IL33 ARL17B IMPA2 MAP1LC3A LDLRAP1 ZSCAN21 SMG7 ELOVL7 WARS2 ERICH1 FXR2 GATD3 RAB27B YIPF5 TLCD5 AKR7A3 VAMP5 NFATC3 SMIM5 RAB5C IGSF3 PTPRCAP NBPF3 NAGLU DEAF1 HINT1 PCDHB8 BCL7B IGF2BP3 CIAO3 HELQ UCHL3 PLA2G4C PUS3 GTF2H2 LRRC27 NT5C3B EFCAB14 NRBP1 PROC GPX1 ABCA5 FBLIM1 PM20D1 SELENOS DMKN MNMIP1 KHNYN NADSYN1 TMEM176A SRP19 C5 CDK11A C19orf33 POLR1E SMPDL3B KIRREL2 SMC2 FAM221A PLCXD2 MLH3 CEP57 ANKRD49 VAMP4 ALDH7A1 FANCA NOMO3 MRPS10 TAPBP TCF25 DNAJC21 ASCC1 MTERF4 PREP AKT1 CPSF4 WIPI2 IRF6 VEGFC KDELR3 ZNF83 FAM114A1 NAE1 SMARCE1 PNMA8A BTN3A3 LTF ADA2 M6PR VDAC2 PSMD13 NEK4 HSD17B12 CNKSR3 FUZ ELAPOR1 PCDHA8 NUB1 DELE1 LZTS3 CRACR2B PXDC1 SPINT2 ACTN4 DTX2 EFEMP2 PPP1R3B GDA ACSL3 AK3 ZNF211 VAPB FBXO27 LTBP4 CLN6 CCDC157 NAAA WDR6 TMEM18 SPG7 RHEB POMC CAMTA1 RSU1 ROBO2 GSTA1 TREX1 SANBR PRMT7 FAM228B DNALI1 GATD1 MRPL21 PLD2 EBAG9 YWHAH LTBP3 ASRGL1 FLRT3 PILRA CD46 TESK2 ACO1 HID1 TRIM73 GPR161 RAB3IP CHRNE TBC1D17 CEP70 RGL3 ARHGEF12 SDR39U1 SELENON TIPIN PPIL6 CHMP4C FAM53A CARS2 LRRFIP2 ERP27 RPL31 TMEM255B PCGF3 ATAD1 DEMA1 SMAP1 SCTR B4GALT7 ZNF665 P4HA2 ANKLE2 ASAP2 NBEAL2 FZR1 MAP6D1 PPCDC ABHD12 NOP16 COLGALT2 AHCTF1 TSPAN31 LRRN1 MRNIP ZNF496 ZNF75A PSMF1 DEF8 DDX24 ESPL1 ATP5PO VEZT NPIPB13 SARS2 NAPG FRMD8 SHLD3 PHLDB3 FBXL18 DRC4 CPSF1 CHURC1-FNTB BFAR FN3KRP POP5 COPG2 SEPTIN2 MGAT1 JAGN1 TM9SF3 RFT1 INPP1 HIP1R LACTB SLC26A1 DSTN PPIE EBNA1BP2 UGDH KRABD5 PIGL ATP5MC1 ING3 PGCKA1 ARPC2 CCDC32 PDCD6IP RIC3 TIFA CBLN3 LGALS8 RAB17 GAA TICAM2 STEAP2 CCDC82 JADE2 HPCAL1 DNAAF2 TDP1 CYB5A MGST3 CTNNB1 NSUN2 SLC17A9 PRELID1 VAMP8 PNRC2 REG3G AP3S2 ARIH2 COX6C PEPD CAST NAB1 SULT1A2 FASTKD1 ARL16 DMPK ATP6V0E2 IL36R CD5 MXD1 SPATA2L COPS3 STXBP4 MRPL19 CDC20 NOD1 LSR NIPSNAP1 EDEM2 SAAL1 ZNF132 MEAK7 SLC35F5 POLR2L RPL9 FADS1 LYZ CASTOR1 PSMA6 ST3GAL5 PAX8 PAPSS1 NAGA IFITM2 CD81 GLMP ZNF875 GET1 TMEM14B COMMD9 ATP5MF PDIA4 KANK2 WNT2B PSMG4 RPL22L1 ALS2CL JUND ARHGEF39 YBEY AMT SLC35A3 LMBR1 ASNS APTX ZNF266 NUP88 SEC31B RPS6KB2 VPS11 DNAAF19 GSKIP GEM BMP8B CANT1 HDLBP SMUG1 TRNT1 ZNF501 CSDC2 TMEM50B KIFC2 STON1-GTF2A1L FBXO17 NUTM2B NSF MS4A14 PIGF TMED6 BST1 THSD7A POLR2J2 BAIAP2L1 ALAD VXN SPART RBM23 KRR1 GGCT SERPINI2 ATP5PD POMT1 TTC38 MLX ATP5MC2 MAP4 ISYNA1 PHTF1 CAPN1 EIF2B2 PECR MYO7A ZBTB1 ZNF684 TRIT1 NPIPA6 LHPP ALDH16A1 PGAP3 CDC42 USP45 UBE2D3 MRPL30 CIB2 RTN4IP1 PCDHA4 NPIPB11 RIGI SARDH NT5DC2 SLC7A5 KLHL5 SPOCK3 DAP PWWP3A FAM76B MZT2A PGGHG PYGB MUC1 ZSCAN31 ELOB ZNF391 DYNLT1 RPGRIP1L NMT2 GCOM1 KLC2 BACE2 ZNF584 XRRA1 TSPAN14 CELA3A LTAP1 CYRIB ZNF254 GREB1 SETD4 RNH1 RIC8A NUP50 PIMREG NT5DC3 SLC9A3 ZNG1B PRIMPOL DIDO1 TUBA8 RNPS1 MDH2 ATPAF1 MPHOSPH6 LCMT1 C1QBP
